Paper: PMC12108064
Gene lists read by software from the paper's tables and supplementary files (Rummagene). Names were converted to human gene symbols, whatever the organism studied; row order is not kept.

Column: msphere.00940-24-s0004.xlsx-Table_S3-Table_S3_Principal_component_analysis_loading_table_for_T_cell_18-plex_on_murine_splenocytes
Genes (10): CALCA CCL2 IL10 IL13 IL17A IL2 IL4 IL5 IL6 IL7

Column: msphere.00940-24-s0004.xlsx-Table_S6-Table_S6_Principal_component_analysis_loading_table_for_pre-infection_vaginal_lavage_45-plex
Genes (24): CALCA CCL17 CCL19 CCL2 CCL20 CCL5 CXCL10 CXCL9 EPO IL10 IL11 IL13 IL15 IL17A IL2 IL3 IL4 IL5 IL6 IL7 IL9 LIF TIMP1 VEGFA

Column: msphere.00940-24-s0004.xlsx-Table_S7-Table_S7_Principal_component_analysis_loading_table_for_day_three_post-infection_vaginal_lavage_45-plex
Genes (22): CALCA CCL17 CCL19 CCL2 CCL20 CCL5 CXCL10 CXCL9 EPO IL10 IL11 IL15 IL17A IL2 IL3 IL4 IL6 IL7 IL9 LIF TIMP1 VEGFA

Column: msphere.00940-24-s0004.xlsx-Table_S8-Table_S8_Principal_component_analysis_loading_table_for_day_six_post-infection_vaginal_lavage_45-plex
Genes (23): CALCA CCL17 CCL19 CCL2 CCL20 CCL5 CXCL10 CXCL9 EPO IL10 IL11 IL15 IL17A IL2 IL3 IL4 IL5 IL6 IL7 IL9 LIF TIMP1 VEGFA
